Paper: PMC11530133
Gene lists read by software from the paper's tables and supplementary files (Rummagene). Names were converted to human gene symbols, whatever the organism studied; row order is not kept.

Column: jciinsight-9-183158-s045.pdf-0-Unnamed_0
Genes (6): CYP11A1, CYP11B1, CYP17A1, CYP3A43, HSD3B1, HSD3B2

Column: jciinsight-9-183158-s047.xlsx-1B-GTEx-gene; jciinsight-9-183158-s047.xlsx-1B-TCGA-gene; jciinsight-9-183158-s047.xlsx-1B-SU2C-gene
Genes (21): AKR1C3, CYP11A1, CYP11B1, CYP17A1, CYP19A1, CYP1A1, CYP1B1, CYP3A43, HSD17B10, HSD17B3, HSD17B6, HSD3B1, HSD3B2, LHCGR, SLCO1B3, SLCO2B1, SRD5A1, SRD5A2, SRD5A3, SULT2A1, SULT2B1

Column: jciinsight-9-183158-s047.xlsx-1C_-_Prostate_Tissue-gene
Genes (21): ASRGL1, BASP1, CCDC86, CDYL2, CENPN, FASN, FURIN, GADD45G, GMPPB, HSD3B1, KRTAP13-2, MT1G, NECTIN2, NLRP13, SERPINA4, SLC7A11, SNX22, TBC1D8, WWC1, XBP1, ZC3H12A

Column: jciinsight-9-183158-s047.xlsx-2D-Unnamed_1
Genes (7): AR, CYP11A1, CYP11B1, CYP17A1, CYP3A43, HSD3B1, HSD3B2

Column: jciinsight-9-183158-s047.xlsx-3B-Unnamed_18; jciinsight-9-183158-s047.xlsx-3C-Unnamed_8
Genes (6): AR, ESR1, ESR2, NR3C1, NR3C2, PGR

Column: jciinsight-9-183158-s047.xlsx-4A-Unnamed_1; jciinsight-9-183158-s047.xlsx-4B-Unnamed_1
Genes (12): AR, CYP11A1, CYP11B1, CYP17A1, CYP3A43, ESR1, ESR2, HSD3B1, HSD3B2, NR3C1, NR3C2, PGR
